Paper: PMC12717137
Gene lists read by software from the paper's tables and supplementary files (Rummagene). Names were converted to human gene symbols, whatever the organism studied; row order is not kept.

Column: 41467_2025_66871_MOESM1_ESM.pdf-7-Unnamed_0
Genes (8): FUT4, POFUT4, POFUT3, FUT7, FUT9, FUT3, FUT5, FUT6
